Paper: PMC10812114
Gene lists read by software from the paper's tables and supplementary files (Rummagene). Names were converted to human gene symbols, whatever the organism studied; row order is not kept.

Column: fmolb-10-1250423.nxml-TABLE_1-Protein_abbreviation
Genes (39): ACYP2, AFG1L, APAF1, APOB, ASS1, ATP6AP2, BST2, CASP1, COG8, ELF1, GM2A, HAUS4, IRAK1, ITGB2, KCNAB2, MAGEC1, MAPK6, MED29, MGA, MORF4L2, NDUFB9, QPCTL, RMI1, RNF149, S100A3, SLAMF7, SLC44A2, SLC4A7, SPRY2, STING1, STOM, TAF9, TBL1X, TCEAL3, TMCO4, TSPAN6, UPF3B, ZBTB7A, ZFAND2B

Column: fmolb-10-1250423.nxml-TABLE_2-Protein_abbreviation
Genes (23): CHTF8, COMMD1, ETHE1, FAHD2A, FKBP10, GGT5, IL1B, KYNU, LCP1, LPXN, MAGEA10, MMP1, MT1X, MYO1D, PNPLA2, PRXL2A, SERPINB2, SPANXB1, SURF1, SVIP, TCF25, TGM2, ZNF512B
